Paper: PMC10881622
Gene lists read by software from the paper's tables and supplementary files (Rummagene). Names were converted to human gene symbols, whatever the organism studied; row order is not kept.

Column: 432_2024_5628_MOESM2_ESM.docx-1-Target
Genes (8): PTPRC CD8A NCAM1 CD27 CD19 IL7R CD4 CD5

Column: 432_2024_5628_MOESM2_ESM.docx-2-Target
Genes (5): IL2 IL4 IL17A CD14 IL10
